Gene lists read by software from the paper's tables and supplementary files (Rummagene). Names were converted to human gene symbols, whatever the organism studied; row order is not kept.

Genes (8): GIMAP6, TAF5L, SLC8B1, MED13L, TG, METTL21C, HAL, EPAS1
Column: 41431_2020_773_MOESM2_ESM.docx-0-Gene; 41431_2020_773_MOESM1_ESM.docx-0-Gene
Caption: Supplementary materials with active track changes to indicate changes made since last review

Paper: PMC7739214
